Paper: PMC9240083
Source: Rummagene, which extracts columns of genes from supplementary tables. Genes are given as human symbols even where the study used another organism, and not in the table's order.

Column: 41598_2022_14477_MOESM11_ESM.docx-0-Exechonella_vieirai_AW1260_23_057_bp_complete_GenBank_acc_MW592986_6; 41598_2022_14477_MOESM11_ESM.docx-2-Cupuladria_biporosa_AW817_23_200_bp_partial_GenBank_acc_MW592987_6
Caption: mitogenome, genes nad1 and nad4 were terminated by abbreviated stop codon U (Supplementary Table **S1**)  Supplementary Table S1
Genes (12): GLS, ITGA2B, TGM2, FBN2, ATM, TSHZ1, TBX1, GCA, AGA, PCYT1A, GAA, CGA
